Paper: PMC12359846
Gene lists read by software from the paper's tables and supplementary files (Rummagene). Names were converted to human gene symbols, whatever the organism studied; row order is not kept.

Column: 12885_2025_Article_14665.nxml-Table_2-Cell_Type
Genes (29): CCR7 CCR8 CD163 CD2 CD27 CD3E CD79A CD8B CSF1R CTLA4 GZMB HAVCR2 IL21 IRF5 ITGAM ITGAX KAT2B KIR2DL3 KIR2DL4 KIR2DS4 KIR3DL1 KIR3DL2 KIR3DL3 LAG3 NRP1 PTGS2 STAT4 STAT6 STIM1
